Paper: PMC11686229
Source: Rummagene, which extracts columns of genes from supplementary tables. Genes are given as human symbols even where the study used another organism, and not in the table's order.

Column: 41598_2024_83895_MOESM4_ESM.docx-0-Genes
Genes (42): AGT, BAIAP3, CCL21, CCL5, CCNE2, CD163, CDK1, CDKN3, CXCL10, CXCL9, EGFR, ELOVL2, F3, FGF12, FGFR4, GABRP, GNLY, GRIA3, H3C10, HDC, ID4, IDO1, IL2RB, JAK3, KIF11, KRT17, KRT5, LAG3, MAPT, MIA, MKI67, MUC1, NAT1, NKG7, PLCE1, PTGDS, SIX1, ST6GALNAC2, STC1, TAP1, TYMS, UBE2C
